Paper: PMC12116941
Gene lists read by software from the paper's tables and supplementary files (Rummagene). Names were converted to human gene symbols, whatever the organism studied; row order is not kept.

Column: 43856_2025_922_MOESM2_ESM.pdf-0-Marker
Genes (16): B3GAT1, CCR7, CD14, CD19, CD24, CD27, CD28, CD38, CD4, CD69, CD8A, CR2, IL3RA, IL7R, NCAM1, PTPRC
